Paper: PMC8355892
Gene lists read by software from the paper's tables and supplementary files (Rummagene). Names were converted to human gene symbols, whatever the organism studied; row order is not kept.

Column: Table_2.xlsx-Table_S4-Unnamed_1
Caption: Click here for additional data file
Genes (69): AFDN ARHGEF10 ARHGEF10L ARNT BCL2 BMPR1A BRCA2 CAMTA1 CASP3 CASP9 CBFA2T3 CBFB CD274 CDH1 CDH17 CDKN2A CDX2 CEP43 COX6C CSMD3 CYSLTR2 DDR2 EIF3E EXT1 FAM135B FCGR2B FCRL4 FLI1 FOXO1 GAS7 ID3 JAK2 LATS2 LCP1 LEPROTL1 LHFPL6 LMNA MAF MLLT11 MLLT3 MTOR MUC1 MYC NBEA NBN NDRG1 NFIB NFKB2 NRG1 NTRK1 NUTM2D PABPC1 PAX7 PCM1 PDCD1LG2 PER1 PRDM16 PRDM2 PSIP1 RABEP1 RAD21 RFWD3 RSPO2 RUNX1T1 S100A7 SDHB SETDB1 TP53 USP6

Column: Table_2.xlsx-Table_S4-Unnamed_2
Caption: Click here for additional data file
Genes (67): CASP9 CDH1 CEP43 COX6C CSMD3 CTCF EIF3E EXT1 FAM135B FAT1 FCGR2B FLT3 FOXO1 JAK2 KCNJ5 KDSR LCP1 LEPROTL1 LHFPL6 MAF MAP2K4 MLLT11 MLLT3 MTOR MUC1 MYC NBEA NBN NDRG1 NFIB NRG1 NTRK1 NUTM2D PABPC1 PAX7 PBX1 PCM1 PDCD1LG2 PER1 PRCC PRDM16 PRDM2 PSIP1 PTEN PTPRD QKI RABEP1 RAD21 RB1 RFWD3 RPL22 RSPO2 RUNX1T1 S100A7 SDHB SDHC SETDB1 SPEN SUFU TP53 TPM3 UBR5 USP6 WRN YWHAE ZFHX3 ZMYM2

Column: Table_1.xlsx-Table_S3-Unnamed_2
Caption: Click here for additional data file
Genes (321): ABL1 ABL2 ACKR3 AFDN AFF4 AKAP9 AKT3 ALDH2 APOBEC3B ARHGAP26 ARHGEF10 ARHGEF10L ARHGEF12 ARID1A ARID1B ARNT ASPSCR1 ATP1A1 ATR AXIN2 BAP1 BAX BCL10 BCL2 BCL2L12 BCL3 BCL6 BCL7A BCL9 BCL9L BCLAF1 BMPR1A BRAF BRCA2 BRIP1 BTG1 BUB1B CACNA1D CAMTA1 CANT1 CARD11 CASP3 CASP9 CBFA2T3 CBFB CBL CBLC CCNC CCND1 CCND2 CCNE1 CCR4 CD209 CD274 CD74 CD79B CDC73 CDH1 CDH10 CDH11 CDH17 CDK4 CDK6 CDKN1B CDKN2A CDKN2C CDX2 CEBPA CEP43 CEP89 CHCHD7 CHD4 CHEK2 CHST11 CLIP1 CLTC CNOT3 CNTNAP2 COX6C CPEB3 CREB3L2 CSF1R CSF3R CSMD3 CTCF CTNNB1 CTNND2 CYLD CYP2C8 CYSLTR2 DCC DDIT3 DDR2 DDX10 DDX6 DEK DROSHA EBF1 EGFR EIF3E EIF4A2 ELF3 ELK4 EP300 EPHA7 EPS15 ERBB3 ERC1 ERCC2 ERCC5 ESR1 ETNK1 ETV1 ETV5 ETV6 EWSR1 EXT1 EZH2 EZR FAM131B FAM135B FANCD2 FAS FBLN2 FCGR2B FCRL4 FGFR2 FGFR4 FH FLCN FLI1 FLT3 FLT4 FOXO1 FOXO3 FOXR1 FSTL3 FUBP1 GAS7 GATA3 GLI1 GMPS GNA11 GNAS GOPC GPC5 GRM3 H3-3A H3-3B HERPUD1 HLF HMGA2 HNF1A HNRNPA2B1 HOXA11 HOXA13 HOXC11 HOXC13 ID3 IGF2BP2 IKZF1 IL7R ISX ITK JAK1 JAK2 JAZF1 JUN KAT6B KCNJ5 KDSR KIAA1549 KLF6 KLK2 KMT2A KMT2C KRAS LATS1 LATS2 LCP1 LEPROTL1 LHFPL6 LIFR LMNA LPP LRIG3 LRP1B MACC1 MAF MAFB MALT1 MAP2K2 MAP2K4 MAP3K13 MB21D2 MDM2 MDM4 MECOM MET MGMT MLF1 MLH1 MLLT1 MLLT11 MLLT3 MN1 MNX1 MPL MRTFA MSI2 MTOR MUC1 MUC4 MUTYH MYC MYD88 MYH9 NAB2 NACA NBEA NBN NCKIPSD NCOA2 NCOR1 NCOR2 NDRG1 NF2 NFATC2 NFIB NFKB2 NPM1 NRAS NRG1 NSD1 NT5C2 NTRK1 NUTM2B NUTM2D PABPC1 PAFAH1B2 PATZ1 PAX7 PBRM1 PBX1 PCM1 PDCD1LG2 PDGFB PDGFRB PER1 PIK3CA PLCG1 POT1 PPARG PPFIBP1 PRCC PRDM1 PRDM16 PRDM2 PREX2 PRF1 PRKAR1A PRRX1 PSIP1 PTEN PTK6 PTPN11 PTPN6 PTPRB PTPRC PTPRD PTPRT PWWP2A QKI RABEP1 RAD21 RAF1 RB1 RBM15 RFWD3 RGS7 RHOA RNF43 RPL22 RPL5 RSPO2 RUNX1T1 S100A7 SALL4 SDC4 SDHB SDHC SETD1B SETD2 SETDB1 SH2B3 SH3GL1 SLC45A3 SOX2 SOX21 SPEN SRGAP3 SS18L1 STAT6 STIL STK11 TAL1 TBL1XR1 TBX3 TENT5C TERT TET1 TFRC TGFBR2 TLX3 TOP1 TP63 TPM3 TPR U2AF1 UBR5 WRN

Column: Table_1.xlsx-Table_S3-Unnamed_3
Caption: Click here for additional data file
Genes (370): ABL2 AFDN AKT3 ARHGEF10L ARID1A ARID1B ARNT ASPSCR1 AXIN2 BAP1 BCL2 BCL6 BCL9 BCL9L BCLAF1 BIRC3 BRD3 CACNA1D CAMTA1 CASP9 CBFA2T3 CBFB CBL CBLC CCNC CCND1 CCND2 CCNE1 CCR4 CD274 CDC73 CDH1 CDH10 CDH11 CDH17 CDK6 CDKN2A CDKN2C CEBPA CEP43 CEP89 CHCHD7 CHEK2 CLIP1 CLTC CNTNAP2 CNTRL COX6C CPEB3 CREB3L2 CSF1R CSF3R CSMD3 CTCF CTNND2 CUX1 CYLD CYP2C8 CYSLTR2 DCC DDR2 DDX10 DDX5 DDX6 DEK DROSHA EBF1 ECT2L EED EGFR EIF3E EIF4A2 ELF3 ELK4 EP300 EPHA7 EPS15 ERC1 ERCC2 ERG ESR1 ETNK1 ETV1 ETV5 ETV6 EWSR1 EXT1 EZH2 EZR FAM131B FAM135B FANCC FANCD2 FAS FBLN2 FCGR2B FCRL4 FGFR2 FGFR4 FH FKBP9 FLCN FLI1 FLT4 FNBP1 FOXO1 FOXO3 FOXP1 FOXR1 FSTL3 FUBP1 GAS7 GATA3 GMPS GNA11 GNAQ GNAS GOPC GPC5 GRM3 H3-3A H3-3B H3C2 HERPUD1 HLF HMGA2 HNF1A HNRNPA2B1 HOXA11 HOXA13 HOXA9 ID3 IGF2BP2 IL7R ISX ITK JAK1 JAK2 JAZF1 JUN KAT6B KCNJ5 KDSR KIAA1549 KLF4 KLF6 KMT2A KMT2C KNL1 KNSTRN KRAS LARP4B LATS1 LATS2 LCK LCP1 LEPROTL1 LHFPL6 LIFR LMNA LPP LRP1B MACC1 MAF MAFB MALT1 MAML2 MAP2K2 MAP2K4 MAP3K13 MB21D2 MDM2 MDM4 MECOM MET MGMT MITF MLF1 MLH1 MLLT1 MLLT11 MLLT3 MN1 MNX1 MPL MRTFA MSI2 MTOR MUC1 MUC4 MUTYH MYB MYC MYCL MYD88 MYH9 NBEA NBN NCKIPSD NCOA2 NCOR1 NCOR2 NDRG1 NF2 NFATC2 NFIB NFKB2 NPM1 NR4A3 NRAS NRG1 NSD1 NT5C2 NTRK1 NUP214 NUTM1 NUTM2B NUTM2D OMD PABPC1 PAFAH1B2 PATZ1 PAX7 PBRM1 PBX1 PCM1 PDCD1LG2 PDGFB PDGFRB PER1 PICALM PIK3CA PLAG1 PLCG1 PMS2 POLD1 POT1 POU2AF1 PPARG PPFIBP1 PPM1D PPP2R1A PPP6C PRCC PRDM1 PRDM16 PRDM2 PREX2 PRF1 PRKAR1A PRRX1 PSIP1 PTCH1 PTEN PTK6 PTPN11 PTPN6 PTPRB PTPRC PTPRD PTPRK PTPRT PWWP2A QKI RABEP1 RAC1 RAD17 RAD21 RAF1 RALGDS RB1 RBM15 RFWD3 RGS7 RHOA RNF213 RNF43 ROS1 RPL22 RPL5 RSPO2 RSPO3 RUNX1 RUNX1T1 S100A7 SALL4 SBDS SDC4 SDHB SDHC SDHD SET SETBP1 SETD1B SETD2 SETDB1 SFPQ SFRP4 SGK1 SH3GL1 SHTN1 SIRPA SLC45A3 SMAD2 SMAD4 SMO SND1 SOX2 SOX21 SPECC1 SPEN SRC SRGAP3 SRSF2 SS18L1 STIL STK11 SUFU SYK TAL1 TAL2 TBL1XR1 TBX3 TCEA1 TCF3 TCF7L2 TENT5C TERT TET1 TFPT TFRC TGFBR2 THRAP3 TLX1 TLX3 TMPRSS2 TNC TNFAIP3 TOP1 TP53 TP63 TPM3 TPR TRB TRIM24 TRIM33 TRRAP TSC1 U2AF1 UBR5 USP44 USP6 VAV1 VHL VTI1A WIF1 WNK2 WRN WWTR1 XPA XPC YWHAE ZBTB16 ZCCHC8 ZFHX3 ZMYM2 ZNF384 ZNF479 ZNF521 ZNRF3
